Paper: PMC11589110
Source: Rummagene, which extracts columns of genes from supplementary tables. Genes are given as human symbols even where the study used another organism, and not in the table's order.

Column: 12672_2024_1592_MOESM1_ESM.docx-0-Name
Genes (7): CDK1, UBE2C, CCNA2, TYMS, BIRC5, ESR1, GAPDH

Column: 12672_2024_1592_MOESM2_ESM.docx-0-Name
Genes (6): CDK1, UBE2C, CCNA2, TYMS, ESR1, BIRC5
